Paper: PMC9945650
Gene lists read by software from the paper's tables and supplementary files (Rummagene). Names were converted to human gene symbols, whatever the organism studied; row order is not kept.

Column: 12885_2023_Article_10660.nxml--Gene
Caption: This study’s flow chart is shown in Fig. **1**  19 down-regulated genes and 27 up-regulated DEBRGsMFRPTERTINSCR2GH1SERPINB5GRPPRDM14ABCC12KLF17SCGB1D2IL1AOLIG1CABP2OMPMYH2FSHRNR0B2OPRM1IL1RAPL2CCL25TLX2ADCYAP1
Genes (22): CACNG5 CHAT CRHR1 CRP DLK1 DLX2 EVX1 HOXB1 IL10 LEP MEPE MIXL1 MMP10 MMP13 MYF5 MYOG PAX5 PBOV1 PRKACG SFRP5 SFTPC TBX20

Column: 12885_2023_Article_10660.nxml--Gene_1
Genes (23): ABCC12 ADCYAP1 CABP2 CCL25 CR2 FSHR GH1 GRP IL1A IL1RAPL2 INS KLF17 MFRP MYH2 NR0B2 OLIG1 OMP OPRM1 PRDM14 SCGB1D2 SERPINB5 TERT TLX2
